Gene lists read by software from the paper's tables and supplementary files (Rummagene). Names were converted to human gene symbols, whatever the organism studied; row order is not kept.

Genes (6): SENP7, SENP6, SENP2, SENP5, SENP1, SENP3
Column: main.nxml--SENP_isoform
Caption: sub-families based on their sequence homology, substrate specificity and subcellular localization as shown in **Table 1**  Biological properties and structural information of SENP isoformsSENP1SENP2SENP3SENP5SENP6SENP7

Paper: PMC4397505
